Paper: PMC3538623
Source: Rummagene, which extracts columns of genes from supplementary tables. Genes are given as human symbols even where the study used another organism, and not in the table's order.

Column: 1743-7075-9-105-S9.docx-0-Unnamed_0
Caption: LXR, PXR, chREBP, XBP1, PEPCK, CREB and GK is shown in the Additional file **9**  Additional file 9Hepatic mRNA expression  Click here for file
Genes (12): PCK2, CYP7A1, TLR4, XBP1, ACADL, CREB1, NR1I2, LDLR, PPARA, CD36, GK, SERPINE1

Column: 1743-7075-9-105-S5.docx-0-TaqMan_Applied_Biosystems
Caption: with an ABI 7900 system (Applied Biosystem, Foster City, CA, USA), see Additional file **5**  Additional file 5Primer sequences used in the qPCR analyses of the liver tissue  Click here for file
Genes (20): SREBF2, CCL2, CREB1, FAS, XBP1, TLR4, RPS29, TNF, CD36, NR1I2, GAPDH, IL6, HMGCR, GK, PCK2, PPARGC1A, LDLR, ACADL, PPARA, SERPINE1
